Paper: PMC11655633 (part 2 of 2)
Gene lists read by software from the paper's tables and supplementary files (Rummagene). Names were converted to human gene symbols, whatever the organism studied; row order is not kept.

Column: 41398_2024_3202_MOESM2_ESM.xlsx-TableS6-Unnamed_30
Genes (54): ABR ANKRD44 ANKUB1 ARHGAP22 BAZ2B CCND3 CD86 CELF2 CPED1 CSGALNACT1 CTTNBP2 CYRIB DIP2B DLEU7 DPH6 FAM13A FBXL20 FILIP1L FKBP5 FMNL2 FOXP1 GSN HIVEP3 HP1BP3 HS3ST4 IGSF21 IRAK3 ITM2B KCNMA1 MAF MAML3 MT-ATP6 MYO1F NHSL1 NLRP1 OPRM1 PDE3B PIK3R5 PLCG2 SH3RF3 SIRAL2 SMAP2 SNX29 SPP1 SRGAP1 SSBP2 TBC1D8 TBXAS1 TIAM1 TLR5 TMEM163 WIPF1 ZBTB16 ZNF710

Column: 41398_2024_3202_MOESM2_ESM.xlsx-TableS6-Unnamed_33
Genes (19): BANP CNKSR3 CP GALNT17 HLA-E MCTP1 NEBL NKTR NOX4 PAPSS1 PLXNA2 PRELID2 RUNDC3B SLC2A3 SMAD6 SPARCL1 SPC25 TRIM5 WSB1

Column: 41398_2024_3202_MOESM2_ESM.xlsx-TableS6-Unnamed_42
Genes (29): ANKUB1 BCL2L14 COL8A1 DDX5 FILIP1L FXR1 HMGB1 HSP90AA1 HSP90AB1 HSPA4 HSPH1 KNOP1 MGST1 MT-ATP6 MT-CO2 NAA11 OR5V1 P2RY14 PDE5A PLCG2 PTGES3 RAB11A RALYL RNLS SHANK2 SIRAL2 SSBP3 TMEM232 TTC34

Column: 41398_2024_3202_MOESM2_ESM.xlsx-TableS6-Unnamed_45
Genes (47): ADAMTSL1 ADCY1 AGBL1 ANKRD30B ANKUB1 ARHGAP10 BNIP3L BRINP3 CHRM3 CHST9 COL25A1 CTNNA3 DPP10 DRC11 EBF1 FBXW8 GALNTL6 GPC6 GULP1 JCAD LEPR LINGO2 LRMDA MAML2 MCTP2 MGST1 MT-ND3 PDE5A PLCG2 PLXDC2 PRKG1 PRLR PTPN13 PTPRQ RAB11A RFX4 RGS6 SAMD5 SEMA3A SEMA6D SNTG2 TESPA1 TLL1 TMEFF2 TRPC6 UTRN ZNF83

Column: 41398_2024_3202_MOESM2_ESM.xlsx-TableS6-Unnamed_48
Genes (47): ACTB ADCY1 AGBL1 ANKRD30B ANKUB1 ARHGAP10 BNIP3L CHST9 CTNNA3 DMD DPP10 FBXW8 FLRT2 GALNTL6 GOLGA8A HS3ST4 JCAD L3MBTL4 LEPR LRMDA LRTM1 MCTP2 MGAT4C MGST1 MPDZ MT-ATP6 MT-CO2 MT-CO3 MT-ND1 MT-ND2 MT-ND3 MT-ND4 PDE5A PLCG2 PLXDC2 PTPRQ RAB11A RFX4 RGS6 SEMA3A SEMA6D SNTG2 TESPA1 THSD4 TLL1 UBE3A ZNF83

Column: 41398_2024_3202_MOESM2_ESM.xlsx-TableS6-Unnamed_51
Genes (36): ASTN2 BACH1 CHST9 CNR1 CTNNA3 DCDC2C ELL2 FAM135B FBXW8 GRIK1 HP1BP3 KCNT1 LDLRAD4 MGST1 MT-ATP6 MT-CO2 MT-CO3 MT-ND1 MT-ND2 MT-ND3 MT-ND4 NFATC2 PDE5A PRLR PTCHD4 RAB11A REDIC1 RFC3 SH3RF3 SHROOM3 SNTG2 SYNDIG1 TENM3 TNR TSPEAR ZNF208

Column: 41398_2024_3202_MOESM2_ESM.xlsx-TableS6-Unnamed_60
Genes (6): FILIP1L IL7 SEM1 SUMF1 UBE3A VSTM2A

Column: 41398_2024_3202_MOESM2_ESM.xlsx-TableS6-Unnamed_63
Genes (75): ABCA1 ADAMTS14 ADARB2 ANKUB1 APOLD1 ARHGAP24 ASTN2 CDH13 CDK18 CDKL1 CHRM5 CNDP1 CNP CNTNAP2 COL9A2 CTNNA2 DGKB DPH6 EMC10 EPHA3 FKBP5 FRY GALNT13 GREM1 GRID2 GRIN2A HP1BP3 HS3ST5 KCTD8 KIF5C KNOP1 LAMA2 LGR5 LRP1B LRP2 LRRTM3 MDGA2 MT-ATP6 MT-CO2 MT-CO3 MT-CYB MT-ND1 MT-ND2 MT-ND3 MT-ND4 NECAB1 NEDD4L NTM PDE1A PLCG2 PPA1 PPFIA2 PREX2 PSD3 PTPRE RELN ROR1 SEM1 SEMA5A SLC39A11 SLC4A8 SOBP SORL1 SREBF1 SRPRB SVEP1 TBC1D12 TMEM232 TMPRSS5 XPO1 ZBTB16 ZDHHC20 ZDHHC21 ZFYVE16 ZNF365

Column: 41398_2024_3202_MOESM2_ESM.xlsx-TableS6-Unnamed_66
Genes (30): ABCA6 ADAMTS18 ADARB2 ANKUB1 ARL17A CDH13 CDKL1 CFTR CHRM5 COL9A2 COL9A3 DYSF ENO4 EPB41L4A EPHA7 FKBP5 GNPTAB GPR158 GRID2 IFIT3 KNOP1 MAST4 MDGA2 NEDD4L PDE1A PREX2 SLC4A8 STK33 USP53 ZFYVE16

Column: 41398_2024_3202_MOESM2_ESM.xlsx-TableS6-Unnamed_69
Genes (140): ABCC9 ACYP2 AK3 ALDH1A1 ANKUB1 ANTXR1 ARHGEF3 ARRB1 BNIP3L C1orf87 CACNA1A CALN1 CC2D2B CCDC80 CDH4 CDKL1 CHPT1 CHST11 CHST9 COLEC12 CPEB3 CTNNA3 DCHS2 DGKB DLC1 DNER DPP6 DYNC1I1 EAF2 ECE1 EGFR EGLN3 EMID1 EML6 ENSA ENTREP1 ETV6 F3 FAM171B FGF1 FKBP5 GABBR1 GAN GFAP GINS3 GOLGA8A GPT2 GRIP1 GRK3 GSE1 HDDC2 HP1BP3 IQCJ-SCHIP1 ITPR1 KCND3 KIAA1217 KNOP1 LEPR LHFPL6 LIMS1 LRIG1 LRRC3B LRRC7 LTBP1 LUC7L MAOB MAP3K14 MMD2 MRAS MT-ATP6 MT-CO2 MT-CO3 MT-CYB MT-ND1 MT-ND3 MT-ND4 MT3 MTERF1 MTMR1 MYBPC1 MYRIP NCAN NPAS2 NRF1 OLFM2 OSMR P2RY14 PDE3A PDK4 PFKFB2 PFKP PLCE1 PLCG2 PLEKHA6 PLIN5 PLPP4 PLSCR1 PLXNA2 PRRC2C PRUNE2 PTCH1 PTGDS PTPRT RAB11A RALGDS RASSF4 RETREG1 RNF24 SAFB2 SCARA3 SDC4 SEM1 SLC35D4 SLC39A14 SLC4A8 SLC6A11 SLC7A11 SLC9A9 SLIT1 SNRPN SPRED2 SREBF1 SULF1 SYTL4 TAB2 TENM4 TGFBR3 TLN2 TMEM132C TNC TOGARAM2 TPST1 TTYH1 UTP23 WDR49 XKR6 XPO1 ZC3H12C ZDHHC21 ZNF208

Column: 41398_2024_3202_MOESM2_ESM.xlsx-TableS6-Unnamed_72
Genes (108): ABHD3 AFF1 AKT3 ANK2 ARHGAP15 ARHGAP6 ATF7IP ATG4C ATP2C1 BACH1 BAZ2B BNC2 CA8 CACNA1A CADM2 CASS4 CCND3 CPED1 CSGALNACT1 CTTNBP2 CYRIA DDX10 DENND3 DLEU7 DUSP22 ESRRG FAM13A FAM20A FGGY FKBP5 FOXP1 FOXP2 GAB1 GALNT2 GRK3 H2AC6 HIVEP3 HLA-DPB1 IARS1 IGF1R IGSF21 IL13RA1 IMMP2L INSR IPCEF1 IRAK3 IRS2 ITM2B KCNMA1 KDM7A KIF26B KLHL24 LARS1 LEPR LHFPL2 LIMK2 LPAR6 MBTD1 MSR1 MT-ATP6 MT-CO2 MT-ND3 NCK2 NEDD4L NLRP1 OPRM1 OSBPL3 PARP14 PCDH9 PDE3B PDE9A PELI2 PGM5 PHACTR2 PILRA PRKAG2 PYGL RGL3 ROBO2 RPS6KA5 RUNX2 SDCCAG8 SERTAD2 SESN3 SIRAL2 SLC11A1 SMAP2 SOX5 SPP1 SRGAP1 SSBP2 TACC1 TAPT1 TBC1D8 TGFBR1 TIAM1 TMEM163 TMEM273 TMIGD3 TNPO1 TPRG1 VSIR VWA8 ZBTB16 ZBTB20 ZC3HAV1 ZDHHC2 ZNF846

Column: 41398_2024_3202_MOESM2_ESM.xlsx-TableS6-Unnamed_75
Genes (45): ANKS1B ARHGAP29 B2M BBS9 CADM2 CHST15 CNKSR3 CP CSNK1A1 DGKB DIP2A DIPK2B ELMO1 GALNT17 HSPH1 IMMP2L IQCJ-SCHIP1 KLF6 MBNL1 MCTP1 MICAL3 MYO1E NMT2 NPIPB11 P4HA1 PAPSS1 PLCG2 PLXNA2 PPP2R2B PRELID2 RBM20 RGS5 ROBO2 RUNDC3B SGMS1 SIRAL2 SLC16A1 SLC2A3 SLC39A10 SLC7A1 SPARCL1 SPATS2L SRRM2 STK10 TRIM5

Column: 41398_2024_3202_MOESM2_ESM.xlsx-TableS6-Unnamed_78
Genes (37): ACTB ACTN4 AHNAK ARHGEF7 ATP1B3 BBS9 BNIP3L BRD4 CENPP CPT1A CSPG4 CTBP2 ECE1 ECM2 ELAVL3 EZR FKBP5 ITPR2 KALRN KLHL29 MEF2D MT-ND3 MT-ND4 PITPNC1 PLCE1 PLCG2 PTH1R RERG SEM1 SHISA6 SIRAL2 SNX25 SYNE2 TBX2 TNS1 TOB2 ZFYVE28

Column: 41398_2024_3202_MOESM2_ESM.xlsx-TableS6-Unnamed_84
Genes (27): ABLIM1 ALK CACNG5 CNTN4 CTNNA3 DGKB FLRT2 GPNMB GPR158 ITGA8 LDB2 MT-ND3 NCALD NELL1 PCDH11X PEX5L PHACTR3 PLP1 PPFIBP1 PREX2 SEM1 SEMA3E SHISA9 SNRPN UTRN ZBTB16 ZNF365

Column: 41398_2024_3202_MOESM2_ESM.xlsx-TableS6-Unnamed_87
Genes (135): ABR ADGRL2 AIG1 AKAP9 APP ARL15 ASIC2 ASTN1 ASXL3 ATP2B4 AUTS2 BBX BCL11A BDP1 BMPR2 BNIP3L BRINP3 CACNA1E CAMSAP2 CASK CELF2 CELF4 CELF5 CEP112 CHN1 COL25A1 CSRNP3 CTNNA2 DAPK1 DCAF5 DCC DENND1B DIAPH2 DSCAML1 DYNC1I1 EPHA6 FANCL FARS2 FBXL2 FBXO16 FHIT FLRT2 FRMPD4 GABRA2 GABRB1 GALNTL6 GMDS GPHN GRID2 HIBCH HS2ST1 HSPH1 HTR2C ICA1L IMMP2L INSYN2A IQCJ-SCHIP1 KANTR KCNB2 KCNIP4 KCNQ3 KCNQ5 KCNT2 KHDRBS2 LRFN5 LRRC7 MGAT4C MMP16 MT-ATP6 MT-CO2 MT-CO3 MT-CYB MT-ND3 N4BP2 NCAM2 NDST3 NEGR1 NEXMIF NKAIN2 NLK OSBPL10 PACRG PAK5 PAPOLA PARD3 PARP8 PDE1A PDE4D PHACTR1 PLCG2 PPM1E PPP1R9A PRICKLE2 PTPRG RALYL RASA2 RBFOX1 RGS17 RHOT1 RIPOR2 RTN1 RUNX1T1 SCAI SCAPER SCN9A SEM1 SEMA3A SENP7 SEZ6L SGCD SGSM1 SLC44A5 SLC8A2 SNRPN SNTG1 SPARCL1 SPATA6L SPEF2 SPP1 SSBP2 ST6GALNAC5 SYT1 SYT16 TENM1 TFDP2 TIAM2 TSLIG1 TTC28 UNC5D UPP2 XPO1 YWHAZ ZDBF2 ZNF385B ZNF518A

Column: 41398_2024_3202_MOESM2_ESM.xlsx-TableS6-Unnamed_90
Genes (93): ABCA1 ABCA6 ADAMTS14 ADARB2 AGPAT4 ANKRD18A APOLD1 ARHGEF3 ASTN2 ATP2A2 AVEN BCAT1 CDH13 CDH19 CDK5RAP2 CDKL1 CHRM5 CHST3 CNDP1 COL9A2 CRADD CSMD3 DCC DPH6 DRC11 DTNA DYSF EMC10 EPHA3 EYA4 FBXO32 FKBP5 GK5 GLUL GOLGA4 GOLGB1 GREM1 GRID2 GRIN2A HCN2 HS3ST5 KCNIP4 KCNK10 KCNQ3 KNOP1 LAMA2 LGR5 LRRC7 LTBP1 MACROD2 MDGA2 MT-ATP6 MT-CO2 MT-ND2 MT-ND3 MT-ND4 MYRIP NAIP NDUFAF6 NEDD4L NRP2 NTM PDE1A PLCG2 PLCXD1 PLEKHH2 PPA1 PREX2 PRKX PSD3 PTN PTPRM RAB11FIP4 RELN RGS7 RORA RORB SEM1 SEMA5A SLC38A1 SLC4A8 SLC5A11 SOBP SREBF1 SRRM2 SVEP1 TLE4 TMPRSS5 TMTC4 ZDHHC21 ZFYVE16 ZNF189 ZNF365

Column: 41398_2024_3202_MOESM2_ESM.xlsx-TableS6-Unnamed_93
Genes (88): ABCA1 ABCA6 ADARB2 AGBL1 AGMO AMER2 ANKRD18A ANKUB1 APOLD1 ARGLU1 AVEN BACE2 CALN1 CDH12 CDKL1 CHRM5 CNDP1 CTNND2 DACH1 DDX24 DPH6 DPP6 DPY19L1 DSCAM DYSF EMILIN2 ERBB4 EYA4 FAT4 FIGN FMN1 GGACT GK5 GNPTAB GOLGA8A GOLGB1 GPI GPR158 GREB1L GRID2 HNRNPDL ITPR2 KCNIP4 KCNQ3 LGR5 LRRC7 LRRTM4 MDGA2 MT-ATP6 MT-CO2 MT-CO3 MT-ND3 MT-ND4 MTHFD1L NRXN1 NTRK2 OLFM3 PDE10A PDE1A PI16 PLCG2 PLEKHG1 PLEKHH2 PNN PPA1 PREX2 PRKX RBFOX1 RELN RGS7 RNF213 SDK1 SEM1 SGCD SGK1 SIRAL2 SLC16A10 SLC35F3 SLC4A8 SREBF1 SRPRB SRRM2 SRSF5 TMEM163 XKR6 ZDHHC21 ZNF189 ZNF365

Column: 41398_2024_3202_MOESM2_ESM.xlsx-TableS6-Unnamed_96
Genes (226): ABTB3 ACSBG1 ACTN1 ACYP2 ADARB2 ADCY8 ADGRV1 AHCYL2 ALDH1A1 ANGPTL4 ANK3 ANKDD1A ANO4 AQP4 ARHGAP22 ARHGEF3 ARMC3 ARRB1 ATP1A2 ATP8A1 BOC C1RL C3 CABIN1 CABLES1 CACNA1B CACNB2 CAMK1D CAMK2G CCND3 CD44 CHI3L1 CHPT1 CHST15 CLIC4 CNTNAP2 CNTNAP4 COL11A1 COL22A1 CP CPAMD8 CPE CPEB3 CREB5 CRISPLD1 CSMD1 CTBP2 CTDSPL CTNNA3 CTXND1 CYRIA DGKB DGKZ DNAH7 DNER DNM3 DOCK10 DPP10 DPP6 DPYD DPYSL2 EAF2 EDIL3 EGFR EGLN3 EIF3E ELMO1 ENOSF1 ENPP2 ETNPPL EYA1 F3 FAM20C FAP FAT3 FGD4 FLRT2 FMNL3 FRMPD3 FSTL5 GABBR1 GABRG1 GALNT15 GBE1 GFAP GJA1 GLUD1 GOLGA8A GPR158 GRK3 GYG2 HIF3A HILPDA HSP90AA1 HSPB1 IFI16 IL1RAPL1 INPP5D KAZN KCNH8 KNOP1 KSR2 LEPR LGR6 LIMK2 LMO3 LPCAT3 LPIN1 LRFN5 LRIG1 LRP4 LRRC9 MAN1C1 MAN2A1 MAOB MAP3K14 MAPRE2 MATN2 MBP MDGA2 ME1 MFAP3L MMD2 MRAS MRTFB MT-ND3 MT3 MYBPC1 NAV1 NCAN NEDD4L NINL NLGN1 NME9 NPL NRXN3 NTNG1 OLFM2 OSMR PBX1 PCED1B PDE3B PDK1 PDK4 PDZD2 PEX5L PFKP PIP4K2A PLCE1 PLCG2 PLCL1 PLEKHA6 PLIN5 PLP1 PLSCR1 PLXNA2 PMP2 PPARGC1A PPM1E PPM1L PRUNE2 PTCH1 PTCH2 PTPRD PXDN QDPR RALGDS RANBP3L RASL12 RFTN1 RGS20 RIDA RNF220 RNF24 ROBO2 RTN4 SAMD4A SCARA3 SEM1 SEMA3D SESTD1 SFXN5 SLC15A2 SLC24A2 SLC24A3 SLC39A14 SLC4A4 SLC4A8 SLC5A11 SLC6A11 SLC7A11 SLCO3A1 SNRPN SPOCK3 SPON1 SPP1 ST18 ST3GAL6 ST6GAL1 ST6GALNAC3 STIM1 STK32A STUM SYTL4 TENM4 TLN2 TMEM144 TMEM165 TMTC1 TOGARAM2 TPST1 TRDN TTLL7 TTYH1 UNC5C VAV3 WWC1 XKR6 XPO1 YBX3 ZC3H12C ZFYVE21 ZNF208 ZNF516 ZNRF3 ZSWIM6

Column: 41398_2024_3202_MOESM2_ESM.xlsx-TableS6-Unnamed_99
Genes (282): A2M ABHD3 ACER3 ACSL1 ACYP2 ADGRE2 AKAP6 ALOX5 ANAPC16 ANK2 ANK3 ANO4 ARHGDIB ASAH1 ASAP1 ATF7IP ATOSA ATP2C1 BACH1 BCAT1 BCL6 BICRAL BIN1 BMPR1A BNC2 C6orf62 CACNA1A CADM2 CARD11 CARS1 CASS4 CCND1 CCND3 CCNH CD86 CDC14A CDC42BPA CEMIP2 CHSY1 CLIC4 CNTNAP2 CNTNAP4 COL4A5 CPED1 CPVL CREG1 CSGALNACT1 CTNNA3 CTTNBP2 CYBRD1 CYRIA DDIT4 DDX10 DDX21 DENND3 DEPTOR DICER1 DIP2A DNM3 DPH6 DSCAM DUSP1 DYNC2I1 EDIL3 EFCAB13 EML1 ENPP2 EPHB2 ERC2 ERICH1 FAM13A FBXL20 FBXL5 FER FGGY FLI1 FLT1 FOXP1 FRMD5 FTH1 GALNT2 GCLC GLDN GLUL GOLGA4 GOLGA8A GPI GPR34 GRIA4 HAMP HDAC4 HDAC9 HIVEP3 HK2 HLA-DPB1 HLA-DRB1 HLA-DRB5 HNMT HRH2 HS3ST4 HSP90B1 HSPBAP1 IARS1 IFNGR1 IGF2R IGSF21 IKBKE IL13RA1 IL1RAP IL1RAPL1 IL4R IL6ST ILF3 INSR IRAK3 ITGAM ITGAV ITM2B KANSL1L KCNH8 KCNIP1 KCNMA1 KIF26B KLF12 KLHDC4 KLHL2 KLHL24 LARS1 LEPR LIMK2 LRP1B LRRC4C MAF MAGI2 MAP3K5 MAP7 MBNL2 MDGA2 MERTK METTL21A MIS18BP1 MITF MLKL MLXIPL MT-CO2 MT-ND3 MVB12B NAMPT NBDY NBPF1 NCOA2 NEDD9 NHSL1 NKAIN2 NLGN1 NLRC5 NLRP1 NRIP1 NSMAF OSBPL3 P2RY12 P3H2 PARP14 PARVB PCDH9 PCED1B PDCD4 PDE3B PDE4B PDE9A PDGFC PEAK1 PELI1 PEX5L PFKFB3 PGK1 PGM5 PIK3CA PILRA PLCB2 PLCG2 PLEKHA5 PLEKHH1 PLP1 PMM2 PPA1 PPARD PPP2R2B PRKAG2 PRKCA PRKCB PRUNE2 PSMA1 PSTPIP2 PTK2 PTPN2 PTPRD PTPRK RAD51B RCSD1 RESF1 RGS1 RGS16 RNF125 ROBO2 RPS6KA5 SCFD2 SDCCAG8 SERTAD2 SESN1 SESN3 SGK3 SH3TC1 SIGLEC8 SIPA1L1 SIRAL2 SLC11A1 SLC15A2 SLC18B1 SLC22A23 SLC24A2 SLC25A29 SLC2A3 SLC2A5 SLC44A1 SLC4A7 SLC5A11 SLC7A1 SLC7A5 SLC9A9 SMAP2 SNAP23 SNX10 SNX24 SOS1 SPATA6 SPOCK3 SPP1 SRGAP1 SRGN SRRM2 SSBP2 ST18 STARD13 STAT1 STAU2 TAF1D TBC1D12 TBC1D14 TBC1D16 TBC1D4 TBC1D8 TBC1D9 TGFBR2 TIAM1 TLR5 TM6SF1 TMEM163 TMEM273 TMOD2 TMT1A TMTC2 TNFRSF10D TNRC6B TPRG1 TRA2A TRANK1 TRIM2 TTLL7 TUT7 TYMP UBL3 UMAD1 UNC5C WARS1 WIPF1 YPEL2 ZBTB16 ZC3H12C ZC3HAV1 ZEB1 ZNF846

Column: 41398_2024_3202_MOESM2_ESM.xlsx-TableS6-Unnamed_102
Genes (98): A2M ABCG1 ACTN4 ADAMTS6 ADGRL3 AFF3 ALPL ANKRD29 ANXA3 ARRDC3 BACE2 BANP BBS9 BHLHE40 BNC2 CADM2 CALCRL CDC37 CFH CHKA CNKSR3 CNOT8 CNTNAP2 CP CSGALNACT1 CSNK1A1 CTTNBP2 DIPK2B DLL4 DUSP5 DYNC2I1 ELL2 EPHA4 FAM219A FARS2 FRAS1 GALNT17 GPCPD1 HSPG2 ICA1 IFI44L IQCJ-SCHIP1 KIAA1549L KLHL29 KNOP1 LDB2 MBNL1 MCF2L MCTP1 MDGA2 MFHAS1 MSI2 MT-ND3 MT-ND4 MYEF2 NAALADL2 NAV1 NKTR NMT2 NRG2 PALM PAPSS1 PARP14 PLCG2 PLSCR4 PRELID2 RBM20 ROBO2 SAMD4A SEM1 SIRAL2 SLC2A3 SLC39A10 SLC5A6 SLC7A1 SLFN12L SMAD6 SNTG2 SOX5 SPARCL1 SPOCK3 SPP1 SRRM2 SRSF5 STK10 TBC1D1 TMTC1 TNS1 TPD52L1 TRAK1 TRIM5 TTC7A WSB1 YBX3 ZDHHC21 ZKSCAN1 ZMYND8 ZNF385D

Column: 41398_2024_3202_MOESM2_ESM.xlsx-TableS6-Unnamed_105
Genes (118): ABCC9 ADAM33 ADAMTS1 ADAMTS10 ADAMTS4 ADGRB3 AFF3 ARHGAP24 ARID5B AXL BCL7C CACNA1A CADM2 CARMIL1 CBL CD44 CDH6 CEP192 CFH CIRBP CNTNAP4 COL24A1 COL4A1 CPT1A CSPG4 CTBP2 CXXC5 DGKG DNAJB6 ECE1 ECM2 FGD4 FGD5 FGF1 FKBP5 FN1 GNAL GPCPD1 GPR161 HIPK2 HSPB1 IFI16 INF2 KCNAB1 KCNT2 KDM2A KLHL29 LAMA2 LHFPL6 MAML2 MAP2K6 MCC MGAT5 MT-ATP6 MT-CO2 MT-CO3 MT-CYB MT-ND1 MT-ND2 MT-ND3 MT-ND4 MTUS1 MYO1B MYO9A MYOF NOTCH3 NRXN3 NXN OSMR PAG1 PARD3B PDE4B PDE7B PEX5L PHC2 PIK3R6 PIP5K1B PLCE1 PLCG2 PLEKHG1 PPM1L PPP1CB PPP2R2B PREX2 PTH1R QKI RADIL RAPGEF4 RERG RGL3 RUNX1T1 SDK1 SEM1 SHISA6 SIRAL2 SLC2A3 SLIT3 SMOC2 SORBS3 SOX13 SPOCK3 SPP1 SRGN SRRM2 STAMBPL1 STK39 SUCLG2 TBX18 TGFB1 TGFBR2 TIMP3 TOB2 TRABD2B TRAK1 TRPC4 XRRA1 ZBTB16 ZBTB7C

Column: 41398_2024_3202_MOESM2_ESM.xlsx-TableS6-Unnamed_108
Genes (9): CADM2 CCN1 CFH CTNNA3 FLRT2 IL1RAPL1 KCNIP1 PCDH9 PLCG2

Column: 41398_2024_3202_MOESM2_ESM.xlsx-TableS6-Unnamed_111
Genes (76): ABLIM1 ARGLU1 ATP10B BEST3 CACNB2 CACNG5 CALCRL CDH10 CLIC4 CTNNA3 CXXC4 EEA1 EMC10 ESRRG FAM20C FLRT2 GABRB1 GALNTL6 GALR1 GAP43 GOLGA8A GPC6 GPR158 GRIK3 ITGA8 ITGA9 KCNQ3 KDM7A KIAA0040 LRFN5 MATN2 MROH9 MT-ATP6 MT-CO2 MT-ND3 MT-ND4 NCALD NELL1 NLRC5 NME9 NMT1 OSMR PARP14 PBX1 PDE10A PDZRN4 PEX5L PFKFB3 PITPNC1 PLCG2 PLD5 PNN PPFIA1 PPFIBP1 PREX2 SEM1 SGCZ SHISA6 SHISA9 SLC24A2 SNED1 SNRPN SRRM2 ST6GAL2 STAT1 STK3 TERF2IP TPST1 TSHZ2 UPP2 USP25 VAV3 VEGFA ZNF208 ZNF365 ZNF385D

Column: 41398_2024_3202_MOESM2_ESM.xlsx-TableS6-Unnamed_114
Genes (162): ADAMTS20 ADCY2 ADCY8 ADGRV1 AGAP1 AMPH ANKRD55 ANKUB1 ANO3 ARAP2 ARHGAP18 ARL15 ARPP21 ATRNL1 BACH1 BCL11A C1orf21 C8orf34 CA10 CACNA2D1 CACNA2D3 CADM1 CD46 CDH12 CDH23 CDH7 CDHR3 CDK14 CELF2 CEP112 CHGB CHRM2 CHRM3 CLIP1 CNTNAP4 COBLL1 COL11A1 CPNE9 DGKG DOK6 DPP6 EFR3A ELMO1 EML6 ENOX1 EPHA3 EPHA5 ERBB4 FAM135B FAM163A FANCL FHOD3 FILIP1L FRAS1 FSTL5 GABRA1 GABRA2 GABRB1 GABRB2 GAD1 GAD2 GPC5 GPR149 GPRIN3 GRIK1 GRIN2D GRIN3A GRM8 GULP1 HECW1 HS3ST4 HS3ST5 IL7 IQCJ-SCHIP1 KCND2 KCNH5 KCNJ6 KCNQ3 KCNQ5 KSR2 LHFPL3 LINGO2 LMO3 LRRN1 LRRTM4 MCTP1 MME MT-ND1 MT-ND3 MT-ND4 MYLK MYRIP NDST4 NEFL NETO1 NRCAM NRG1 NWD2 NXPH2 OPCML PAK1 PCDH7 PCSK5 PDZRN4 PHACTR2 PLPP4 PPARGC1A PRKCA PRKG2 PRMT8 PRR16 PRUNE2 RAB31 RASGEF1B RASGRP1 RBFOX1 RBFOX3 RERG RTN4 SCN9A SEMA3A SEMA3C SGCD SH3D19 SHROOM3 SIPA1L2 SLC17A6 SLC24A2 SLC24A4 SLC44A5 SLC8A1 SMOC2 SMYD3 SNCA SNTG1 SORBS2 SOX5 ST6GALNAC3 ST8SIA2 ST8SIA6 STXBP5L SV2B SVIL SYN2 SYNJ2 SYNPR SYT1 TAFA1 TAFA2 TCF4 THSD7B TIAM1 TJP1 TMEM117 TRPS1 UBE3A UNC13C UTRN ZMAT4 ZNF208 ZNF385B ZNF804B

Column: 41398_2024_3202_MOESM2_ESM.xlsx-TableS6-Unnamed_117
Genes (77): ANKRD18A ANKUB1 APOLD1 ARGLU1 ARHGEF3 ASTN2 AVEN CDH13 CDKL1 CHRM5 CNDP1 DPP6 DRC11 DYSF EMC10 FBXO32 GK5 GLUL GOLGA4 GOLGB1 GPC5 GRID2 GRIK4 GRIN2A INSR KCNK10 KCNMA1 KCNQ3 KNOP1 LAMA2 LGR5 LRRTM3 LSS MDGA2 MT-ATP6 MT-CO2 MT-ND1 MT-ND2 MT-ND3 MT-ND4 NEDD4L NRG1 NTM PDE10A PDE1A PDE6B PLCG2 PLCXD1 PLEKHH2 PPA1 PREX2 PTN RBFOX1 RELN RGS7 RIMS2 ROBO2 RORB RYR2 SCD SEM1 SEMA5A SGCD SH3TC2 SLC35F3 SLC4A8 SOBP SREBF1 SRPRB SRRM2 TMEM98 TMPRSS5 TMTC4 TSGA10 ZDHHC20 ZDHHC21 ZNF365

Column: 41398_2024_3202_MOESM2_ESM.xlsx-TableS6-Unnamed_120
Genes (84): ABCA6 ACSBG1 ADARB2 AGBL1 AK3 ANKRD18A ANKUB1 APOLD1 ARGLU1 ARHGEF3 AVEN CDH12 CDH13 CDKL1 CHRM5 CNDP1 CPS1 CRYL1 CTNND2 DCLK1 DNAH14 DPH6 DPY19L1 DYSF EMC10 ERBB4 FAT4 GK5 GLUL GNPTAB GOLGA8A GOLGB1 GREB1L GRID2 HNRNPDL ITPR2 KCNMA1 KCNQ3 LGR5 LRMDA LRRTM3 LRRTM4 LSS MAX MDGA2 MT-ATP6 MT-CO1 MT-CO2 MT-CO3 MT-CYB MT-ND1 MT-ND2 MT-ND3 MT-ND4 MTCH1 NALF1 NRG1 NRXN1 NTM OLFM3 PDE10A PI16 PLCG2 PNN PPA1 RARB RGS7 RNF213 RYR2 SCD SDK1 SEM1 SGCD SIRAL2 SLC16A10 SLC35F3 SLC4A8 SRPRB SRRM2 SRSF5 TMTC4 ZDHHC21 ZNF365 ZSCAN31

Column: 41398_2024_3202_MOESM2_ESM.xlsx-TableS6-Unnamed_123
Genes (51): ANKDD1A ARHGEF3 ATP6V1D CD2AP CHI3L1 COL27A1 COL5A3 DGKB DYNC2I1 EBF1 ENOSF1 F3 FLRT2 GFAP GGT5 GOLGB1 GPI GYG2 LRMDA MATN2 MDGA2 NCKAP5 NPL NRG1 OSMR PADI2 PAMR1 PDE4DIP PFKP PLCG2 PNN PXDN RALGDS RBFOX1 RIMBP2 RIMS1 RIMS2 SAMD4A SCARA3 SHISA9 SLC14A1 SREBF1 SRRM2 SYNM SYT1 TENM4 TMOD1 TOGARAM2 TPST1 TTLL4 UFL1

Column: 41398_2024_3202_MOESM2_ESM.xlsx-TableS6-Unnamed_126
Genes (94): ABHD3 ADGRE2 ANAPC16 ANKUB1 APMAP ATG4C ATOSA AUTS2 BCAR3 C6orf62 CARD11 CC2D2B CCND1 CCND3 CD58 CD74 CHI3L1 CSGALNACT1 CTTNBP2 DENND3 DLEU7 ERICH1 FAM13A FOXP2 GAB1 GOLGA8A H2AC6 HIVEP3 HLA-DPB1 HLA-DRB1 HLA-DRB5 IFNGR1 IL17RA ILF3 ITGA9 KCNIP1 KHDRBS3 LEPR LPAR6 LRRC4C LRRTM4 MAF MBNL2 MDGA2 MERTK MLXIPL MSR1 MT-ND4 NEDD4L NPL NRG1 OPRM1 PARVB PDE9A PLCL1 PPA1 PPARD PRKCB PTPRE RASGEF1C RBFOX1 ROBO2 RTN1 SCFD2 SDK1 SESN3 SIPA1L1 SIRAL2 SLC11A1 SLC2A3 SLC2A9 SMAP2 SNAP23 SPON1 SPP1 SRGAP1 SRRM2 SSBP2 STAM SYT1 TBC1D14 TBC1D8 TGFBR1 TLN1 TMEM163 TMEM273 TMOD2 TPRG1 USP53 WIPF1 ZBTB1 ZBTB16 ZC3HAV1 ZNF706

Column: 41398_2024_3202_MOESM2_ESM.xlsx-TableS6-Unnamed_129
Genes (59): AFF3 ANXA2 BBS9 BHLHE40 CDC37 CIRBP CNOT8 CNTNAP2 CP DIPK2B DYNC2I1 FHIT FRAS1 HLA-E ICA1 IL18R1 KCNQ5 KIAA1549L LDB2 MCTP1 MDGA2 MT-ND3 MT-ND4 MTUS2 NFKBIA NKTR NOVA1 NRG1 PAPSS1 PAPSS2 PARP14 PITPNC1 PLCG2 PLSCR4 PRELID2 PTPN14 RBFOX1 RIMS2 ROBO2 RUNDC3B SAMD4A SEM1 SIRAL2 SLC16A1 SLC2A3 SLFN12L SNAP25 SOX5 SPARCL1 SRRM2 SRSF5 STAT1 SYT1 TRIM5 TSC22D2 VWA8 WSB1 ZKSCAN1 ZNF83

Column: 41398_2024_3202_MOESM2_ESM.xlsx-TableS6-Unnamed_132
Genes (127): ADAMTS9 ADARB2 ADGRB3 ADGRL2 AFF3 AGO2 ANKH ANO5 ARHGAP44 ATP1B3 ATP8B1 AXL BCR BNIP3L CACNB2 CDH6 CEBPD CECR2 CELF1 CNTNAP2 COL24A1 CRIM1 CSPG4 CTBP2 CYFIP1 CYP7B1 DACH1 DENND2B DPH6 DPYSL2 ECE1 ECM2 ELAVL3 ELF1 ELF2 ENPEP ENSA FGF1 FKBP5 GALNTL6 GATAD2B GPC6 HIPK2 HP1BP3 INSR IRAG1 ITGA1 ITIH5 ITPR1 KCNQ3 KCTD1 KIAA1755 KLHL23 KLHL29 KSR1 LHFPL2 LRRTM4 MAML2 MAP2 MAP4 MEF2C MRTFA MT-CO2 MT-ND2 MT-ND3 MT-ND4 MTFR1 MYLK MYO1B MYOF NEGR1 NFAT5 NOSTRIN NRG1 NXN OPA3 OXSR1 PAPOLA PCBP3 PDE10A PDE1A PDZRN3 PGAP1 PHLDB2 PITPNC1 PLCE1 PLCG2 PREX2 PTGES3 PTH1R RAB11FIP3 RADIL RAPGEF5 RBFOX1 RERG RGL1 RGL3 RHOA RIMS2 ROBO2 RUNX1T1 SEM1 SERINC5 SIRAL2 SLC22A23 SLC2A3 SLC6A17 SMOC2 SNTB1 SNX25 SRRM2 SRSF11 STAC SYNE1 SYT1 SYTL2 TESC TGFBR2 TOB2 UBE2D3 UPB1 USP53 VWA8 ZC3H6 ZNF609 ZNF846 ZSWIM6

Column: 41398_2024_3202_MOESM2_ESM.xlsx-TableS6-Unnamed_135
Genes (21): ADH1B CCN1 CEBPD CNTNAP2 CTBP2 GALNT15 GGACT HCN1 LIMA1 MGST1 MSI2 NAA11 NRG1 RHOBTB2 SEM1 SIRAL2 SRSF11 SYT1 THSD4 THSD7B TTLL5

Column: 41398_2024_3202_MOESM2_ESM.xlsx-TableS6-Unnamed_138
Genes (28): AGBL4 ANKUB1 ARGLU1 CACNG5 DPH6 GALR1 GOLGA8A IKZF2 ITGA8 KLHDC4 LEPR MROH9 MT-ND3 NRG1 PEX5L PITPNC1 PLCG2 PREX2 SEM1 SGCZ SHISA9 SRRM2 SUMF1 SYT1 TACC2 UNC5D ZDHHC21 ZNF365

Column: 41398_2024_3202_MOESM2_ESM.xlsx-Table_S14-TableS14_RT-qPCR_of_selected_DEGs_from_RNA_seq_on_3_pairs_of_control_and_PDE5A_OE_mice
Genes (20): A2M B2M C3 C4B CCR2 CD19 CD2 CD274 CD3D CD3E CD3G CD69 CD74 CD8B CXCL13 IL10 IL2RA IL6 IL7R PDE5A
